Gene lists read by software from the paper's tables and supplementary files (Rummagene). Names were converted to human gene symbols, whatever the organism studied; row order is not kept.

Genes (1610): ABCB10, ABCB4, ABCC11, ABCC5, ABHD17C, ABHD8, ABI1, ABL2, ABLIM1, ABLIM2, ABO, ABR, ABTB3, ACAA2, ACACB, ACAP2, ACCS, ACO2, ACOT7, ACOX3, ACSS1, ACTA1, ACTG2, ACTR8, ACVRL1, ADA2, ADAM12, ADAM33, ADAMTS14, ADAMTS2, ADAMTS9, ADAP1, ADARB1, ADARB2, ADCY3, ADCY5, ADCY9, ADGRA1, ADGRD1, ADPRHL1, ADRA1A, AEBP1, AFF3, AGAP3, AGBL3, AGO2, AGRN, AGTPBP1, AGTR1, AHSA1, AJAP1, AKR1C1, ALCAM, ALDH1L1, ALDH3A2, ALDH8A1, ALKBH2, ALMS1, ALOX5, ALS2, AMDHD1, AMPD3, AMZ1, ANK1, ANK2, ANK3, ANKHD1, ANKLE2, ANKRD11, ANKRD28, ANKRD33, ANKRD33B, ANKRD40, ANKRD54, ANKRD6, ANO1, ANXA11, AP2A2, AP3D1, APBB2, APLP1, APOA4, APOA5, APOL4, APTX, ARAP1, ARFGAP1, ARFGEF2, ARHGAP15, ARHGAP22, ARHGAP25, ARHGAP42, ARHGAP45, ARHGEF10, ARHGEF10L, ARHGEF18, ARHGEF4, ARL4A, ARL5C, ARL8A, ARNT, ARPC3, ASAH1, ASAP1, ASAP2, ASB1, ASB18, ASB2, ASB3, ASMTL, ASPG, ASPHD1, ASRGL1, ASS1, ATE1, ATF5, ATG2B, ATG4B, ATG7, ATP10A, ATP10B, ATP11A, ATP2B2, ATP4B, ATP5PF, ATP8A1, ATP9B, ATPSCKMT, ATRAID, ATXN7L1, AURKA, AUTS2, AXDND1, AXIN1, B3GALT5, B3GAT1, B4GALT3, BAIAP2, BAIAP2L1, BANP, BCAR1, BCL2L14, BCOR, BDH1, BDP1, BEGAIN, BEND2, BEND7, BFSP1, BFSP2, BICRA, BIN1, BMPER, BOD1, BOP1, BPHL, BRD1, BRDT, BRI3BP, BRSK2, BTBD9, BTNL9, C10orf71, C1QTNF8, C1RL, C1S, C1orf159, C4orf51, C8orf34, C8orf58, CA5A, CA7, CA8, CAB39L, CACNA1A, CACNA1H, CACNA1I, CACNB2, CACNG2, CACNG6, CALB2, CALHM1, CALHM6, CALML5, CAMK1D, CAMK2B, CAMKK1, CAMTA1, CAPN10, CAPN13, CAPN14, CAPN7, CARD11, CARD19, CARD9, CARMIL2, CARS1, CASS4, CAST, CASZ1, CAV3, CBFA2T3, CBLB, CBLN3, CCDC102B, CCDC158, CCDC50, CCDC57, CCDC6, CCDC85A, CCDC88C, CCDC92, CCDC93, CCHCR1, CCL11, CCN4, CCR8, CCZ1, CD151, CD163L1, CD300LD, CD34, CD4, CD53, CD55, CD6, CD80, CD86, CD99, CDC25C, CDC42BPB, CDC42EP4, CDH1, CDH11, CDH23, CDH5, CDH6, CDHR1, CDK11A, CDK11B, CDK16, CDK18, CDK2AP1, CDSN, CDYL2, CELA2B, CELF2, CELF4, CELSR2, CENPM, CENPS-CORT, CEP104, CEP170B, CEP41, CEP72, CERCAM, CERT1, CFAP100, CFAP46, CFAP58, CFAP61, CFAP74, CFAP91, CFHR4, CFP, CHAD, CHD5, CHD6, CHEK1, CHFR, CHGA, CHIA, CHLSN, CHML, CHRNA2, CHRNB2, CHRNG, CHST5, CHSY1, CHTF18, CIAO3, CIMAP1C, CIMAP3, CIMIP1, CIMIP2B, CIMIP2C, CIRBP, CIROZ, CITED1, CITED4, CKLF, CLCN7, CLDN4, CLDN6, CLEC12A, CLEC16A, CLEC1A, CLEC3B, CLMN, CLN8, CLNK, CLPTM1L, CLVS1, CMAS, CMTM1, CMTM2, CMTM6, CNGB1, CNNM3, CNOT1, CNOT6, CNTN2, CNTNAP5, CNTRL, COA8, COL11A2, COL13A1, COL23A1, COL5A1, COL5A3, COL6A1, COL6A2, COLEC11, COLGALT1, COLGALT2, COMP, CPEB3, CPLX1, CPLX2, CPNE1, CPNE3, CPQ, CPT1A, CPT1C, CRACD, CRACR2A, CRAMP1, CRBN, CREB3L2, CREB5, CRIM1, CRISPLD2, CRLF1, CRMP1, CRPPA, CRTAC1, CRYBA2, CRYL1, CSMD1, CSNK1A1L, CSNK1E, CSRNP2, CSRP3, CTBP1, CTBP2, CTDP1, CTRB1, CTSB, CTSH, CTXN3, CUX1, CYBA, CYBC1, CYFIP1, CYP11B1, CYP24A1, CYP27C1, CYP4B1, CYP4F2, CYP4V2, D2HGDH, DAAM2, DAB1, DAGLB, DAPK3, DCAF12L2, DCAF4, DCLK1, DCLRE1C, DCTD, DCUN1D4, DDAH1, DDO, DDOST, DDR1, DDX56, DEAF1, DEK, DENND2B, DENND3, DERA, DGAT2L6, DGKB, DGKH, DHDDS, DHRS2, DHTKD1, DHX37, DHX58, DIO3, DIP2C, DIPK1B, DKK4, DLG2, DLG3, DLG5, DLGAP2, DLGAP4, DMTF1, DNAAF1, DNAH10, DNAH11, DNAH17, DNAH2, DNAH5, DNAH8, DNAJB8, DNER, DNHD1, DNTTIP1, DOCK1, DOCK2, DOK7, DOT1L, DPP6, DSCAML1, DSPP, DTX1, DUS3L, DUSP12, DUSP14, DUSP23, DYSF, EBF3, ECT2L, EDAR, EEF1AKMT1, EEPD1, EFCAB6, EFNB1, EFNB2, EHD2, EHMT1, EID2B, EIF3G, EIPR1, ELAPOR1, ELAVL1, ELAVL2, ELMO1, EMID1, ENPP2, ENPP6, ENPP7, ENTPD1, ENTPD8, ENTR1, EPB41L1, EPHA4, EPHA8, EPHB3, EPX, ERC2, ERGIC1, ERICH1, ERMARD, ERN1, ESRRG, ESYT2, ESYT3, EVI5L, EVL, EXO5, EXOC3, EXOSC3, EXT1, FAM117A, FAM131B, FAM161A, FAM170B, FAM184A, FAM184B, FAM193B, FAM20C, FAM234B, FAM3A, FAM3B, FAM3D, FAM53A, FAM89A, FARSA, FASN, FBLN2, FBXL14, FBXL16, FBXO47, FCGR2B, FCGR3B, FCHO1, FCRLB, FES, FEZ1, FGD6, FGF11, FGF18, FGF23, FGFR1, FIBCD1, FKBP9, FLCN, FLRT1, FMN2, FMNL2, FMO5, FN3KRP, FNDC1, FOXC2, FOXK1, FOXK2, FOXN2, FOXO1, FOXP1, FOXR1, FREM1, FRK, FRMPD4, FRYL, FSHR, FXYD6-FXYD2, FYB2, FYCO1, FYN, FZD10, GABBR2, GABRA5, GAD1, GAK, GAL, GALNS, GALNT1, GALNT10, GALNT18, GALNT2, GALNT9, GALR1, GARIN1B, GASK1B, GATA2, GATAD2A, GBP3, GC, GCNT2, GEMIN4, GET1, GFPT2, GIMAP2, GIMAP7, GJB2, GKN1, GLI3, GLI4, GLIPR1L2, GLP2R, GLS2, GLYATL2, GMEB2, GMIP, GNA11, GNA12, GNA14, GNB1, GNB5, GOLGA3, GP6, GPBP1L1, GPC6, GPCPD1, GPR78, GPR83, GPRASP1, GPRC5B, GPRIN3, GRAMD2B, GRAMD4, GRB10, GREM2, GRHL2, GRIA1, GRIN3B, GRM4, GRM6, GSAP, GSDMD, GSE1, GYG1, H2BW1, HAAO, HAGH, HAPLN1, HAT1, HCFC1, HDAC11, HDHD5, HEG1, HESX1, HFE, HGF, HHIPL2, HIF3A, HINFP, HIP1R, HIVEP3, HKDC1, HLA-A, HLA-DMA, HLA-DOA, HLA-DPA1, HLA-DQB2, HLA-DRA, HLA-E, HLA-F, HLCS, HMGN5, HMSD, HNRNPH1, HNRNPU, HOXA2, HOXA3, HOXA7, HOXA9, HOXB1, HOXB3, HOXD10, HPD, HPSE2, HRAS, HS2ST1, HS3ST5, HSBP1, HSBP1L1, HSD17B2, HSH2D, HSPB8, HTR2C, HTR6, HUWE1, ICA1, ICAM3, IDI2, IDUA, IFI44L, IFITM5, IGF1R, IGF2BP2, IGFBP3, IGSF21, IGSF5, IGSF9B, IKZF1, IL15RA, IL16, IL17A, IL19, IL1R1, IL2RB, IL6, ILKAP, IMPACT, INPP4B, INPP5A, INS, INSC, INTS1, INTS3, IQCE, IQGAP1, IQGAP2, IQSEC1, IRF6, IRX6, ITGB7, ITLN2, ITPKB, ITPR2, JAK3, JAKMIP3, JAM3, JDP2, JPH2, JPH3, JRK, KAT7, KAZN, KBTBD2, KCNA5, KCNA6, KCNAB2, KCNB2, KCND3, KCNH1, KCNIP4, KCNK17, KCNK2, KCNMB4, KCNN2, KCNQ1, KCNQ2, KCNQ3, KCNQ4, KCNV2, KCTD15, KDM2A, KDM4B, KDM5B, KHDRBS3, KIAA0513, KIAA0930, KIAA1210, KIF25, KIF26A, KIF26B, KIF2B, KIN, KLC3, KLC4, KLHL29, KLHL6, KLHL8, KLK1, KLK14, KLK7, KLK9, KLRD1, KNDC1, KNOP1, KPNA6, KRABD4, KRI1, KRT14, KRT23, KRT24, KRT4, KRT71, KRT80, KRT83, KRT86, KRTAP10-4, KRTAP10-6, KRTAP12-1, KYNU, LAG3, LAMA5, LANCL2, LARP4B, LCE1E, LCN12, LCP2, LDHAL6A, LDHD, LECT2, LEP, LFNG, LHFPL2, LHFPL5, LHX3, LIF, LIG1, LIMD1, LIMS1, LIMS2, LIPN, LMBR1, LMF1, LMO1, LMO7, LOXL1, LPAR3, LPCAT1, LPIN1, LRCH2, LRGUK, LRMDA, LRP1B, LRP5, LRPPRC, LRRC14, LRRC3B, LRRC43, LRRFIP1, LRRK1, LRSAM1, LRTOMT, LSM1, LSM5, LSM6, LSMEM1, LSS, LY6H, LYPD6, LYPLA2, LYZL4, LZTS3, M1AP, MAD1L1, MAEA, MAGEC2, MAGI2, MAGI3, MAML3, MAN2A1, MAN2B2, MAP3K9, MAPK4, MAPK8IP2, MAPKAPK2, MAPRE2, MARCO, MAST1, MAST4, MATN2, MBNL2, MBOAT7, MBP, MC2R, MCC, MCF2L, MCF2L2, MCL1, MEGF6, MELTF, MFRP, MGAM, MGAT3, MGAT5, MGLL, MGMT, MGRN1, MIB2, MICA, MICAL2, MICAL3, MIDEAS, MIEF1, MIIP, MINDY4, MIOX, MIP, MKNK1, MLIP, MLXIP, MLXIPL, MMD2, MMP17, MOB2, MOB3C, MOG, MORC4, MORN1, MOXD1, MPHOSPH8, MPO, MPZ, MRGPRE, MRGPRX1, MROH5, MROH6, MRPL37, MRPL54, MS4A7, MSI2, MSRA, MSRB1, MSX1, MSX2, MTARC2, MTCH1, MTCL1, MTFR1, MTHFSD, MTMR9, MTR, MTSS1, MTUS1, MUC5B, MUL1, MX2, MXRA7, MYH11, MYH7, MYH9, MYO18A, MYO18B, MYO1F, MYO5A, MYOC, MYOCD, MYOF, MYOM2, MYORG, MYT1, MYT1L, NADK, NAP1L4, NAT10, NAV1, NCAPD3, NCAPG2, NCEH1, NCK2, NCKAP1, NCMAP, NCOR2, NDST3, NDUFA3, NDUFB9, NDUFC2-KCTD14, NECAB2, NECAB3, NEDD9, NEGR1, NEIL2, NELL1, NFASC, NFATC1, NFIA, NFIC, NFIX, NFKBID, NFKBIL1, NHSL2, NIBAN1, NINJ2, NINL, NIPAL2, NIPAL3, NKAIN2, NLRC5, NLRP2, NOBOX, NOM1, NOTCH4, NOVA2, NPHP4, NPRL3, NPY, NR5A2, NRXN1, NRXN3, NSG1, NTAN1, NTM, NTN1, NTSR1, NUCKS1, NUMB, NUP205, NUP210L, NXN, OAF, OBSCN, OBSL1, OGDHL, OGFOD3, OLFM1, OLFML2B, OMP, OPCML, OPN1LW, OPN1SW, OPRD1, OPRM1, OR10G9, OR10K1, OR10P1, OR2AG1, OR2AG2, OR2H1, OR2T3, OR4C46, OR52M1, OR56A3, OR56A5, OR6F1, OR8A1, OR8D1, OTUB2, OTX1, OVGP1, OVOL1, P2RY11, P4HTM, PACRG, PACSIN2, PADI2, PALM2AKAP2, PANK4, PAQR3, PARD3, PARP12, PASK, PBX1, PCARE, PCDHA12, PCDHA6, PCDHA9, PCDHB4, PCDHGB1, PCDHGB3, PCGF3, PCM1, PCNT, PCSK5, PDE11A, PDE1C, PDE2A, PDE6H, PDE9A, PDLIM1, PDXDC1, PDXK, PEAR1, PEBP4, PEMT, PEX14, PEX26, PEX39, PEX6, PFKFB3, PGPEP1L, PGS1, PHB1, PHF20L1, PHF21B, PHF23, PHLDB1, PHLPP2, PHPT1, PHRF1, PHTF1, PICK1, PIEZO1, PIGQ, PIK3R2, PIK3R5, PILRB, PIM2, PINK1, PINX1, PIP4K2A, PITPNC1, PITRM1, PIWIL1, PKD1L1, PKD1L2, PKDCC, PKP1, PLCB3, PLCL2, PLCXD1, PLEC, PLEKHA4, PLEKHM3, PLK5, PLOD2, PLPP2, PLPPR4, PLSCR2, PLXNA3, PLXNC1, PMEPA1, PMPCA, PNKD, PNKP, PNPLA3, PNPLA7, PODXL, POLE, POLL, POLR3E, POU4F1, POU6F2, PPFIBP1, PPP1R17, PPP1R35, PPP2R2C, PRDM15, PRDM16, PRDM7, PRELP, PREP, PRKAG2, PRKAR1B, PRKCB, PRKCD, PRKCZ, PRKG2, PRKN, PRL, PRLHR, PRMT8, PROC, PRR21, PRR23A, PRR29, PRRG1, PRRT1, PRSS56, PRUNE2, PSD3, PSD4, PSMA7, PSMD13, PSMD6, PSORS1C2, PTAR1, PTGER1, PTGFRN, PTH, PTH2R, PTN, PTPN12, PTPN14, PTPN5, PTPRN2, PTX4, PXDC1, QTGAL, QTMAN, R3HDM4, RAB11FIP5, RAB29, RAB2A, RAB33A, RAB40C, RADIL, RALBP1, RAPGEF1, RAPGEF4, RASA3, RASD1, RASGRF1, RB1CC1, RBFOX1, RBFOX3, RBM20, RBMXL2, RBP4, RCC2, RCL1, RCVRN, REPIN1, RER1, RERE, REXO4, RFLNB, RFPL2, RGS12, RGS13, RGS20, RHCE, RHD, RHOB, RHOBTB2, RIMBP2, RIMS1, RIMS2, RIMS3, RIOK2, RIPOR2, RNF126, RNF150, RNF166, RNPEPL1, ROR1, RPGR, RPL10L, RPN2, RPS16, RPS6KA2, RPTOR, RPUSD4, RSL1D1, RSPO3, RTL4, RTL8C, RTN4, RUNDC3A, RUVBL1, S100A13, S100A7A, S100B, SACS, SALL3, SAMD10, SAMD3, SAMD4A, SAT1, SBSPON, SCAMP3, SCAMP4, SCAMP5, SCCPDH, SCGB2B2, SCIMP, SCML2, SCN1A, SCRIB, SCRN1, SCUBE1, SDC2, SDHB, SDK1, SEL1L3, SELENON, SEMA3C, SEMA4D, SEMA5A, SEMA5B, SEMA6A, SEMA6B, SEMA6D, SENP7, SERINC5, SERPINA1, SERPINB2, SERPINF1, SETBP1, SETMAR, SETX, SEZ6L, SF3A1, SFMBT2, SFSWAP, SFT2D3, SFTA2, SGCA, SGMS1, SH3BP2, SH3RF3, SH3TC1, SH3TC2, SHANK2, SHF, SHISA6, SIDT2, SIGLECL1, SIK1, SIK3, SIPA1L2, SIRAL2, SIRPG, SIX2, SKI, SKOR2, SLA, SLC10A4, SLC12A4, SLC12A7, SLC12A8, SLC13A4, SLC14A1, SLC16A13, SLC17A5, SLC17A9, SLC19A1, SLC1A6, SLC22A16, SLC22A5, SLC23A1, SLC25A14, SLC25A27, SLC25A31, SLC25A4, SLC35A5, SLC35B4, SLC35F2, SLC36A4, SLC39A12, SLC41A3, SLC4A4, SLC5A11, SLC5A6, SLC5A7, SLC66A3, SLC67A1, SLC6A12, SLC6A18, SLC6A3, SLC7A11, SLC7A3, SLC7A5, SLC8B1, SLC9D1, SLCO3A1, SLCO5A1, SLIT1, SLITRK2, SMAD9, SMAP1, SMIM12, SMIM20, SMOC2, SMYD3, SMYD4, SNAPC4, SNED1, SNN, SNRNP25, SNTG2, SNX15, SNX19, SNX6, SOD2, SORBS2, SOX3, SOX5, SOX8, SOX9, SPAAR, SPATA2, SPDEF, SPEG, SPG7, SPHKAP, SPIDR, SPINDOC, SPNS2, SPON1, SPON2, SPPL3, SPRN, SPRR1B, SPRYD4, SPTSSB, SQLE, SRARP, SRC, SRGAP3, SSB, SSC5D, SSTR5, ST18, STAC2, STATH, STK25, STK32C, STK40, STMN3, STON1, STOX1, STPG1, SULT2A1, SUN2, SUPT3H, SUPT4H1, SWAP70, SYK, SYNE1, SYNE2, SYNE3, SYNM, SYNPO2, SYNPR, SYT15, SYT9, TAAR5, TAC4, TACC1, TACC3, TAF10, TAF1L, TAF3, TAF4, TAFA5, TAGLN, TALDO1, TAP2, TARBP1, TARP, TAS2R16, TAS2R5, TASOR, TBATA, TBC1D1, TBC1D14, TBC1D16, TBC1D19, TBC1D25, TBC1D26, TBC1D9, TBC1D9B, TBX3, TBX4, TCERG1L, TCF20, TCF24, TCF25, TCF3, TDRD5, TELO2, TENM3, TENM4, TERT, TES, TESC, TESMIN, TET3, TEX101, TEX261, TEX29, TF, TFF2, TG, TGOLN2, THBS2, THOP1, THRB, THSD4, THSD7A, THUMPD2, TIAM2, TIMM8A, TJP1, TKT, TLCD3A, TLE1, TMC4, TMC7, TMEM108, TMEM123, TMEM132B, TMEM132D, TMEM143, TMEM150B, TMEM154, TMEM175, TMEM177, TMEM178B, TMEM184B, TMEM215, TMEM225, TMEM231, TMEM232, TMEM250, TMEM263, TMEM44, TMEM52, TMEM53, TMEM54, TMEM63B, TMEM80, TMEM81, TMEM82, TMPRSS11A, TMPRSS13, TMPRSS3, TMSB15A, TMSB4X, TMTC2, TNF, TNFRSF10A, TNFRSF11B, TNFRSF13B, TNFRSF14, TNFRSF8, TNFSF9, TNK2, TNNT3, TNRC18, TNRC6A, TNRC6C, TNS1, TNS3, TNXB, TOGARAM2, TOLLIP, TOP1MT, TOPAZ1, TOR4A, TP53I11, TP73, TPGS1, TPM1, TPO, TPP2, TPPP2, TPSAB1, TPST1, TRAF3, TRAF3IP3, TRAM1L1, TRAPPC12, TRAPPC9, TRIM10, TRIM26, TRIM29, TRIM31, TRIM40, TRIM5, TRIM54, TRMT44, TRMT9B, TRPV3, TSHZ1, TSPAN18, TSPEAR, TSPO, TTBK1, TTC12, TTC23, TTC28, TTLL1, TTLL10, TTLL11, TTYH1, TUBAL3, TUBB3, TXNRD2, TYW1, UAP1L1, UBE2F, UBE2I, UBE2QL1, UBE2Z, UBQLN1, UBR4, UCKL1, UGCG, UIMC1, ULK4, UMODL1, UNC13A, UNC93A, USP18, UVSSA, VAC14, VASH1, VCL, VGLL4, VPS11, VPS52, VRTN, VSIG4, VWA3B, WDFY4, WDR26, WDR27, WDR38, WDR55, WDR6, WDR74, WDR90, WFIKKN2, WIPF1, WNK2, WNT3, WNT7A, WSCD2, XAB2, XIRP2, XYLT1, YAP1, YBX1, YJU2B, YPEL5, YTHDC2, ZBTB38, ZBTB46, ZBTB9, ZC3H3, ZC3HAV1L, ZCCHC17, ZDHHC11, ZDHHC7, ZEB2, ZFP41, ZFPM2, ZFR2, ZFYVE28, ZGRF1, ZHX2, ZMAT3, ZNF135, ZNF155, ZNF221, ZNF233, ZNF239, ZNF251, ZNF26, ZNF266, ZNF267, ZNF276, ZNF280C, ZNF316, ZNF385B, ZNF423, ZNF496, ZNF500, ZNF536, ZNF57, ZNF571, ZNF623, ZNF624, ZNF711, ZNF780B, ZNF783, ZNF865, ZPBP, ZW10, ZZEF1
Column: 13148_2019_657_MOESM2_ESM.xlsx-Closest-Annotated-Genes-Gene_ID
Caption: differentially methylated CpG sites associated with 3403 unique genes across the genome, of which **2**  Hypermethylated sites were linked to a total of 1777 genes (XLSX 354 kb)

Genes (1873): A1BG, A2ML1, AACS, AADACL2, ABCC1, ABCC4, ABCC8, ABHD12, ABHD12B, ABL2, ABLIM1, ABLIM2, ABO, ABR, ABT1, ACACB, ACADSB, ACAP2, ACAP3, ACO1, ACOX3, ACP1, ACSBG1, ACSF2, ACSF3, ACSL1, ACSL5, ACTL7A, ACTL7B, ACTN1, ACTN3, ACTR3B, ADA2, ADAM12, ADAM19, ADAMTS13, ADAMTS14, ADAMTS16, ADAMTS17, ADAMTS7, ADAMTSL2, ADAP1, ADAR, ADARB2, ADCY5, ADCY9, ADGRA1, ADGRD1, ADGRF3, ADISSP, ADORA1, ADORA3, ADRA2C, ADRB2, ADRM1, ADSS1, AEBP1, AFG2B, AGAP1, AGGF1, AGO2, AGPAT1, AGPAT2, AGPAT3, AGRN, AHNAK, AHRR, AIRIM, AJAP1, AKAP10, AKAP13, AKAP17A, AKAP3, AKR1C3, AKR1E2, AKT3, ALDH1A3, ALDH5A1, ALDH8A1, ALMS1, ALPI, ALX3, ALX4, ANAPC2, ANK3, ANKLE2, ANKRD27, ANKRD28, ANKRD33B, ANKRD44, ANKRD62, ANKRD63, ANKS1B, ANKS3, ANO9, ANP32A, ANPEP, ANTXR1, ANXA11, ANXA13, ANXA9, AOAH, AOX1, AP1G1, AP2A2, AP3M2, APBB2, APCDD1, API5, APLP2, APOH, APOO, AQP12A, AQP3, AR, ARFIP1, ARHGAP18, ARHGAP22, ARHGAP23, ARHGAP25, ARHGAP26, ARHGAP39, ARHGAP4, ARHGAP6, ARHGAP8, ARHGDIB, ARHGEF1, ARHGEF10, ARHGEF10L, ARHGEF12, ARHGEF18, ARHGEF25, ARHGEF3, ARHGEF37, ARHGEF4, ARID5A, ARMC9, ARPC1A, ARX, ASAH2, ASAP1, ASAP3, ASB1, ASB2, ASGR2, ASIC4, ASXL2, ATG7, ATP10D, ATP11A, ATP13A1, ATP1A4, ATP1B1, ATP1B2, ATP2B4, ATP4B, ATP5MC3, ATP6V1C2, ATP6V1H, ATP8B2, ATP9A, ATP9B, AURKC, AXDND1, AXIN1, B3GAT1, B3GNT2, B3GNT6, B3GNT7, B4GALNT3, B4GALT4, B9D2, BAIAP2, BANF2, BANP, BBS1, BBS7, BCAP31, BCAT1, BCDIN3D, BCKDHA, BCL11B, BCL6, BDH1, BEAN1, BEND4, BEND7, BET1L, BHLHE40, BICD2, BICRAL, BLCAP, BMP1, BMP6, BMPR1B, BNIP2, BNIPL, BOLL, BPHL, BRD3, BRF1, BRSK2, BSX, BTBD16, C10orf53, C11orf21, C12orf56, C13orf42, C14orf132, C16orf95, C1QL2, C1QL4, C1QTNF1, C1QTNF6, C1RL, C1orf226, C2CD2, C2CD2L, C4BPB, C4orf51, C6orf132, C6orf89, C8A, C8G, C9, CABP7, CACNA1C, CACNA1E, CACNG3, CACYBP, CADM1, CADPS, CALHM1, CAMK1D, CAMK2B, CAMK2D, CAMK2G, CAMKK1, CAMTA1, CAPN13, CAPN14, CAPN8, CAPN9, CAPZB, CARD11, CARD14, CARD19, CARS1, CASQ1, CASR, CASZ1, CATSPERE, CAV2, CAVIN1, CAVIN3, CBS, CBX2, CCDC116, CCDC127, CCDC158, CCDC170, CCDC196, CCDC27, CCDC51, CCDC57, CCDC6, CCDC80, CCDC85C, CCDC86, CCDC93, CCM2, CCN5, CCNA1, CCNL2, CCNP, CCR6, CCT5, CD151, CD209, CD248, CD300LG, CD34, CD3D, CD6, CD8B, CD99, CDH20, CDH26, CDH4, CDH5, CDHR5, CDIN1, CDK18, CDON, CELA2B, CELF4, CELSR1, CELSR2, CENPF, CENPS-CORT, CEP128, CEP350, CERK, CERS3, CES1, CFAP46, CFAP52, CFAP58, CFAP74, CFAP77, CGRRF1, CHCHD3, CHCHD6, CHD5, CHFR, CHLSN, CHMP2B, CHMP3, CHORDC1, CHPF, CHRNA2, CHRNA4, CHRNA7, CHRNE, CHST1, CHSY1, CHTF18, CIB1, CIB4, CILP2, CIMIP4, CLASP1, CLASRP, CLCNKB, CLDN23, CLEC14A, CLEC2D, CLK3, CLMP, CLN5, CLN8, CLSTN3, CLU, CLVS1, CLXN, CMAS, CMIP, CMKLR2, CMPK1, CNIH3, CNOT3, COL13A1, COL14A1, COL20A1, COL23A1, COL26A1, COL2A1, COL4A1, COL4A2, COL5A1, COL6A1, COL6A2, COL6A3, COL6A6, COL7A1, COL9A3, COLEC11, COMT, COPS7A, COPS8, COQ4, COTL1, COX10, COXFA4L2, CPLX1, CPNE2, CPNE5, CPNE7, CPO, CPS1, CPT1C, CPXM1, CPXM2, CRACD, CRACR2A, CRACR2B, CRAMP1, CREB3L2, CREB5, CREG2, CRHR2, CRISP2, CRISPLD2, CRMP1, CROT, CRP, CRYAA, CRYBA1, CRYBG2, CRYL1, CSF1R, CSGALNACT1, CSMD1, CSNK1D, CSNK1G2, CSPP1, CSTPP1, CTBP1, CTBP2, CTHRC1, CTNND2, CTPS1, CTSC, CTSH, CTSZ, CUBN, CUL4A, CUX2, CWH43, CX3CR1, CXCR4, CYB561, CYB561D2, CYB5B, CYBC1, CYFIP1, CYP21A2, CYP26C1, CYP2W1, CYP39A1, CYP4B1, CYTH1, CZIB, DAAM2, DAB2IP, DACT1, DAG1, DAGLA, DAGLB, DAPL1, DBNDD2, DCUN1D2, DDI2, DDR1, DDX10, DDX43, DDX51, DDX52, DEFA4, DEFB116, DENND2B, DENND3, DERL3, DFFB, DGCR6, DHCR24, DHCR7, DHH, DHRS13, DHRS3, DHRS9, DHTKD1, DHX33, DHX40, DHX9, DIDO1, DIP2C, DIS3L2, DISP3, DIXDC1, DKK3, DLC1, DLG1, DLG2, DLG4, DLG5, DLGAP2, DMBT1, DMRT1, DMRT2, DNAAF5, DNAAF9, DNAH17, DNAH5, DNAH8, DNAJB6, DNAJC15, DNAJC16, DNAJC25-GNG10, DNAJC30, DNHD1, DNM1, DNM3, DNTTIP1, DOC2A, DOCK1, DOCK6, DOCK8, DPP4, DPP6, DPYS, DRC3, DRC5, DSCAML1, DSCC1, DSTYK, DTD1, DTX4, DUOXA2, DUS4L, DUSP16, DUSP5, DUSP6, DVL3, DYDC1, DYNLT3, DYRK4, DYSF, E2F3, E2F7, EBPL, ECE1, EDDM3B, EDNRA, EDNRB, EEF1A2, EEF1AKMT1, EEFSEC, EFCAB12, EFHD1, EFHD2, EFS, EGFL7, EGFR, EHBP1L1, EHMT2, EIF1AD, EIPR1, ELF3, ELMO1, EMC4, EN1, ENC1, ENGASE, ENOSF1, ENPP6, ENPP7, ENTPD6, ENTREP2, EPAS1, EPB41L2, EPHA2, EPHA4, EPM2A, EPPK1, ERBB4, ERC1, ERG, ERGIC1, ERICH1, ERN2, ESRRB, ESYT2, ETS1, ETV6, EVPL, EXOC3, EXOC4, EXT1, EXTL3, EYA3, F10, F3, FABP6, FAM131C, FAM163A, FAM170B, FAM174C, FAM181B, FAM184A, FAM199X, FAM20C, FAM220A, FAM222A, FAM3A, FAM47C, FAM53B, FANCC, FAT1, FAT3, FBRSL1, FBXL18, FBXO42, FBXW11, FBXW8, FCER1G, FCGBP, FCHO1, FCN2, FCRLB, FDFT1, FDXACB1, FERMT1, FEZ1, FGD2, FGF1, FGF16, FGF19, FGF21, FGF6, FGL1, FIBCD1, FKBP5, FLACC1, FLCN, FLRT2, FLT3, FLT4, FLYWCH1, FMN2, FMNL2, FMO5, FMOD, FNDC1, FNDC10, FOS, FOXA3, FOXO3, FPR1, FRA10AC1, FRMD1, FRMD4A, FST, FSTL3, FURIN, FYN, FZD8, GAA, GABRB1, GABRB3, GABRG3, GAK, GAL3ST2, GALNT2, GALNT9, GALNTL5, GAP43, GARNL3, GART, GAS6, GASK1A, GATA3, GATAD2A, GBA2, GBP1, GDF15, GDPD5, GET4, GFI1B, GFPT2, GGT1, GHRHR, GIGYF1, GINS4, GIT1, GJA3, GJA4, GJB2, GJD3, GLB1L3, GLI3, GLP1R, GLP2R, GNAS, GNG7, GNS, GOLGA3, GPAM, GPANK1, GPC1, GPC6, GPHB5, GPHRB, GPM6B, GPR132, GPR139, GPR35, GPR78, GPR83, GPR87, GPR88, GPRASP2, GPRC5C, GRAMD4, GRB10, GRHL1, GRID2, GRIN2A, GRIN3A, GRIP1, GRM4, GRM7, GRM8, GRXCR1, GSE1, GSPT1, GSTM1, GSTM5, GSX2, GTF2E2, GTF3A, GTF3C1, GUCD1, GUCY2D, H1-1, H2AJ, H4C6, H6PD, HAPLN1, HAPLN4, HCN1, HCRTR1, HDAC6, HDGF, HDHD5, HDLBP, HFM1, HGSNAT, HHIPL1, HHIPL2, HHLA1, HIBCH, HID1, HIP1, HIVEP3, HK1, HK3, HKDC1, HLA-DOA, HLA-DPA1, HLA-DPB1, HLA-DQA2, HLA-DRA, HLA-E, HMGCL, HMGCLL1, HMGN3, HMGXB3, HNRNPH1, HNRNPU, HOPX, HORMAD1, HOXC10, HOXC8, HOXD11, HOXD3, HOXD9, HPCA, HPCAL1, HPS3, HRAS, HSP90AA1, HSPA12A, HSPA12B, HSPA1L, HSPA2, HTR2C, HTR3E, HTRA1, HTRA3, ICA1, IDO2, IFI6, IFNGR2, IFT122, IFT140, IFT88, IGBP1, IGFBP5, IGFBP6, IGFN1, IGHMBP2, IGLL1, IGSF9B, IHO1, IL10, IL15RA, IL17RA, IL17RC, IL17RD, IL1RAPL2, IL1RN, IL25, IL38, ILDR1, ILK, ILKAP, ING5, INPP5A, INPP5E, INS-IGF2, INSIG2, IPPK, IQCE, IQGAP2, IQGAP3, IQSEC1, IQSEC3, IRF2, IRS2, IRX3, IRX6, ISG15, ISLR, ITFG2, ITGA2, ITGA6, ITGAE, ITGB2, ITK, ITLN1, ITPK1, ITPKB, ITPR2, IZUMO1, JADE2, JAKMIP1, JARID2, JMJD7, JPH3, JPH4, KANK4, KAT8, KATNAL1, KATNAL2, KAZN, KBTBD11, KCNA10, KCNA4, KCNA6, KCNG1, KCNH2, KCNJ3, KCNJ5, KCNJ9, KCNK16, KCNN3, KCNQ1, KCNQ2, KCNQ4, KCTD19, KCTD5, KCTD9, KDM4B, KIAA0513, KIAA1217, KIF13B, KIF25, KIF26A, KIF26B, KIF2C, KIFAP3, KIRREL2, KLF7, KLHDC4, KLHL14, KLHL21, KLHL26, KLHL29, KLHL34, KLHL40, KNDC1, KNG1, KNL1, KPNA3, KRT3, KRT37, KRTAP11-1, KRTAP12-2, KRTAP12-3, KRTAP12-4, KRTAP4-5, KSR1, KSR2, L3MBTL2, LAMA4, LAMA5, LAMB1, LAMC3, LAMP3, LASP1, LBR, LCA5L, LCK, LCLAT1, LCP2, LDLRAD3, LDLRAP1, LEPR, LETM1, LFNG, LGALS2, LGALS7B, LGI2, LHFPL2, LHX2, LHX3, LHX4, LIMS2, LIPN, LLGL2, LMF1, LMLN, LMOD3, LMX1A, LOC728392, LOXL2, LPCAT1, LPCAT2, LPIN1, LRBA, LRCH1, LRFN1, LRFN2, LRMDA, LRP5, LRRC4B, LRRC66, LRRK1, LSP1, LTBP1, LTBP4, LTO1, LUZP2, LVRN, LY6G5C, LYZL1, LZTS1, MAB21L2, MAB21L4, MACO1, MACROD1, MAD1L1, MAD2L1, MAFF, MAG, MAGEB6, MAGI1, MAL, MAMLD1, MAN1B1, MAN1C1, MAP1LC3C, MAP3K6, MAPK12, MARVELD3, MAST2, MAST4, MAT1A, MB, MB21D2, MBD5, MBL2, MBP, MC1R, MCAM, MCF2, MCF2L, MCF2L2, MCM3AP, MCPH1, MDC1, MDFI, MDGA1, MDGA2, ME3, MECOM, MED12L, MEIOC, MELTF, MEOX2, MESP1, METRNL, METTL8, MFHAS1, MFN1, MFNG, MFSD6L, MGMT, MIA3, MICAL1, MICAL2, MICALL1, MICB, MIER2, MIF, MIGA2, MIS18BP1, MLLT10, MLLT6, MLN, MLPH, MLST8, MLXIP, MMP20, MMP21, MMS19, MND1, MOB2, MOB3B, MON1B, MORN1, MORN3, MORN5, MOV10, MPPED1, MPRIP, MRAP, MRGPRF, MRPL15, MRPL28, MRTO4, MSRA, MST1R, MSX1, MT1F, MT1G, MT2A, MTA1, MTCH1, MTCL1, MTPN, MTUS1, MUC12, MUC13, MXRA8, MYBBP1A, MYC, MYCT1, MYH3, MYLK4, MYO18A, MYO1C, MYO3B, MYO5A, MYO7A, MYO9B, MYOF, MYOM2, MYORG, NAA15, NAA60, NACA2, NADSYN1, NAF1, NALF1, NANOG, NARF, NASP, NATD1, NAV2, NAV3, NBAS, NBPF8, NCALD, NCF4, NCK2, NCMAP, NCOA2, NCOA7, NCOR2, NCS1, NDRG1, NDRG2, NDST2, NDUFA9, NDUFAF2, NDUFS6, NECAB1, NECAB3, NEDD4L, NEFH, NEK6, NELFB, NET1, NEU4, NEUROD2, NEUROG1, NFASC, NFATC4, NFU1, NGDN, NGFR, NIBAN1, NIBAN3, NKX6-2, NLRP3, NLRP5, NMNAT3, NOB1, NOP56, NOTCH4, NOX5, NPAS3, NPBWR2, NPDC1, NPEPL1, NPFFR1, NPHP1, NPHP4, NPLOC4, NPRL3, NPTX1, NPY, NR1I3, NR4A2, NR5A1, NRP2, NRXN2, NSD2, NSUN4, NT5DC3, NTN1, NTN3, NTNG2, NUBP2, NUCKS1, NUDT11, NUDT14, NUDT22, NUP133, NUP50, NWD2, NXN, NXPH4, OAS2, OBP2B, OBSCN, OCA2, ODAD2, OFD1, OGFRL1, OLFM4, OLFML2B, OLR1, OPCML, OPN4, OR10J1, OR14C36, OR1J1, OR1N2, OR2B11, OR2D2, OR2M2, OR5P2, OR6B3, ORM2, OSBPL2, OSBPL3, OTUD3, OVOL1, P2RX6, P4HA2, P4HB, PABPC5, PACSIN2, PADI1, PADI2, PAFAH2, PALD1, PALLD, PALM, PANX2, PAOX, PAPPA2, PARD6G, PARK7, PATJ, PAX9, PAXX, PCBD1, PCBP3, PCDH1, PCDH7, PCDHA10, PCDHA12, PCDHA8, PCDHB2, PCDHB4, PCDHB9, PCDHGA4, PCDHGA5, PCDHGB2, PCDHGB6, PCGF3, PCID2, PCM1, PCNT, PCNX2, PCNX3, PCSK7, PDE11A, PDE2A, PDE4A, PDE6B, PDGFA, PDIA6, PDLIM1, PDXK, PDZD7, PEAR1, PEMT, PER2, PER3, PEX11G, PFKFB3, PFKP, PGAM2, PGAP6, PGBD5, PGRMC1, PGS1, PHF13, PHF21B, PHLDB1, PHRF1, PHYKPL, PICALM, PIEZO1, PIEZO2, PIGG, PIK3CD, PINK1, PINX1, PITRM1, PKD1L2, PKHD1, PKP4, PLA2G2C, PLA2G2F, PLA2G3, PLA2G4E, PLAT, PLAU, PLB1, PLCB1, PLCB3, PLCD3, PLCG2, PLCH2, PLCXD1, PLCXD3, PLD4, PLEC, PLEKHA7, PLEKHG1, PLEKHG5, PLEKHS1, PLK2, PLK5, PLPPR2, PLXDC2, PLXNA3, PLXNC1, PLXND1, PMF1-BGLAP, PMFBP1, PNLDC1, PODXL, POFUT2, POLR1A, POLR2A, POM121C, POP5, POU2AF2, POU6F2, PPA2, PPARGC1A, PPARGC1B, PPEF1, PPFIA3, PPFIBP1, PPIE, PPIL2, PPM1B, PPP1R10, PPP1R14A, PPP1R14C, PPP1R16B, PPP2R2A, PPP2R2B, PRAF2, PRCC, PRCP, PRDM15, PRDM16, PRDM8, PRICKLE2, PRKAR1B, PRKAR2B, PRKCZ, PRKN, PRLR, PROC, PRODH, PROKR2, PROM1, PROSER2, PRP4K, PRR5, PRSS35, PSAP, PSAPL1, PSD3, PSMD4, PTDSS2, PTER, PTGER2, PTGFRN, PTK2B, PTP4A3, PTPN21, PTPN3, PTPN6, PTPRD, PTPRG, PTPRK, PTPRN2, PUSL1, PWWP2B, PXMP2, PXN, PYDC2, PYROXD2, QDPR, QPCT, QSOX2, QTGAL, QTRT1, RAB11B, RAB17, RAB27A, RAB2A, RAB40C, RAC1, RAC2, RAD51B, RADIL, RALGDS, RAMP1, RANBP3L, RAP1GAP, RAPGEF5, RARRES1, RARS2, RASA2, RASA3, RASD1, RASGEF1A, RASGRP3, RASSF5, RBCK1, RBFOX3, RBM10, RBM19, RBM24, RBM5, RBM6, RBMS1, RBMX2, RBP5, RBSN, RCAN1, RCOR1, RCVRN, REEP6, RER1, RETN, REX1BD, REXO4, RFTN1, RFX4, RGMB, RGS10, RGS11, RGS17, RGS21, RGS3, RGS6, RHBDL3, RHO, RHOBTB2, RHOT2, RHPN2, RIC8A, RIGI, RILP, RIMBP2, RIPK4, RITA1, RLN3, RNASE6, RND3, RNF121, RNF126, RNF128, RNF13, RNF133, RNF144A, RNF186, RNF19A, RNF212, RORB, RP1L1, RPA1, RPL3L, RPP30, RPS6KA4, RPTOR, RPUSD4, RRAGB, RRP12, RSPH1, RSPH14, RSPH3, RSRC2, RTF1, RTL5, RTN4RL1, RUFY1, RUNX3, RXFP1, RXRA, RYR1, S100A1, SAA2, SAAL1, SACS, SAG, SALL3, SARDH, SARM1, SASH1, SCAMP1, SCARF2, SCUBE2, SDCCAG8, SDHB, SDK1, SDK2, SEC13, SEC31B, SEC61G, SECTM1, SELENOO, SEM1, SEMA3C, SEMA4A, SEMA4B, SEMA4D, SEMA5A, SEMA5B, SEMA7A, SEPTIN10, SEPTIN4, SEPTIN6, SEPTIN9, SERINC2, SERPINB12, SERPINB6, SERPINE2, SERPINH1, SETBP1, SETDB2, SFMBT2, SFPQ, SFRP1, SFRP2, SFSWAP, SGCG, SGK2, SGSH, SGSM2, SH2D3C, SH2D4B, SH3BGR, SH3BP2, SH3BP4, SH3GL1, SH3RF2, SH3TC1, SHANK1, SHANK2, SHARPIN, SHC2, SHH, SHISAL2A, SHMT2, SIAH2, SIK1, SIRAL2, SIRT3, SKA2, SKI, SLAMF8, SLC12A8, SLC17A4, SLC22A2, SLC22A3, SLC23A1, SLC24A3, SLC25A10, SLC25A13, SLC25A19, SLC25A21, SLC25A37, SLC25A44, SLC26A1, SLC26A11, SLC2A4RG, SLC2A5, SLC2A7, SLC35F3, SLC36A3, SLC37A1, SLC38A12, SLC40A1, SLC41A3, SLC45A4, SLC4A4, SLC51A, SLC60A2, SLC66A2, SLC6A13, SLC6A19, SLC6A5, SLC6A6, SLC7A6, SLC7A7, SLC9A3, SLC9D1, SLCO4A1, SMAD7, SMARCA4, SMCO2, SMCO4, SMIM24, SMOC1, SMOC2, SMOX, SMPD4, SMYD3, SNPH, SNTG1, SNTG2, SNX15, SNX29, SOAT1, SORBS2, SORCS2, SOS1, SOX10, SOX8, SP1, SP110, SPAG16, SPARCL1, SPATA2, SPATA22, SPATA3, SPATA31F1, SPECC1, SPEG, SPHKAP, SPIN4, SPMAP1, SPMAP2, SPNS2, SPON2, SPTLC2, SPTY2D1, SPX, SREBF1, SREK1, SRPK1, SRPK2, SRPK3, SRPRB, SRSF7, SSNA1, SSTR3, SSU72, SSUH2, ST18, ST20-MTHFS, ST3GAL3, ST3GAL4, ST3GAL6, ST6GAL2, ST6GALNAC4, STARD10, STARD3, STAT1, STIP1, STK10, STK24, STK32B, STK32C, STKLD1, STON1, STOX2, STX8, STXBP3, SUCLA2, SUCLG1, SUFU, SUGCT, SULF2, SUN1, SUPT20HL2, SUSD4, SUSD6, SV2C, SVIL, SWAP70, SYCE1, SYN2, SYNDIG1, SYNE1, SYNGR4, SYNPO, SYT17, SYT8, SYTL1, TACC3, TAF15, TAF3, TAF5L, TAFA5, TANC1, TAP2, TASOR, TBC1D1, TBC1D16, TBC1D23, TBC1D26, TBC1D9B, TBX1, TBX18, TBX2, TBX3, TBXAS1, TBXT, TCEA2, TCEAL6, TCERG1L, TCHP, TDRD12, TEAD4, TEC, TECTA, TEKT3, TENM2, TENM4, TET1, TEX101, TFAP2D, TFDP1, TG, TGFBR3, TGFBR3L, THBS2, THEMIS, THSD4, TIFAB, TIMP2, TIPE1, TJAP1, TKFC, TKT, TLE3, TLN2, TLR5, TM4SF4, TMCO4, TMEM120B, TMEM143, TMEM151A, TMEM175, TMEM200A, TMEM200C, TMEM201, TMEM255B, TMEM270, TMEM38B, TMEM45A, TMEM63A, TMEM72, TMPRSS11F, TMPRSS13, TNFRSF13B, TNFRSF25, TNFSF13B, TNFSF14, TNIK, TNK1, TNN, TNNT3, TNRC18, TNS1, TNS3, TOP1MT, TOR3A, TP73, TPH1, TPK1, TPM1, TPM4, TPO, TPPP, TPRA1, TPST2, TRA2B, TRABD2A, TRAK1, TRAPPC10, TRAPPC12, TRAPPC9, TRERF1, TRIB1, TRIM10, TRIM2, TRIM24, TRIM29, TRIM8, TRMT6, TRPC3, TRPM5, TRPM8, TRPV2, TRPV3, TRPV5, TSC2, TSHZ3, TSNARE1, TSPAN5, TSPAN6, TTC17, TTC19, TTC22, TTC29, TTC34, TTC5, TTLL10, TTLL12, TTLL3, TTYH1, TUB, TUBGCP3, TULP3, TULP4, TXNDC17, TXNRD2, TYMP, U2AF1, UBA7, UBAC2, UBALD1, UBASH3B, UBE2A, UBE2I, UBE2N, UBE2O, UBR3, UBXN2B, UCK1, ULK4, UMODL1, UPF1, UPK1B, UPK3B, UPP1, USP14, USP18, USP20, UTS2, UVSSA, VAMP5, VARS1, VAV2, VAV3, VIP, VIPR2, VKORC1, VOPP1, VPS11, VPS53, VPS72, VPS8, VRTN, VSTM1, VWA3B, VWA5B1, VWDE, WASHC4, WBP1L, WDR20, WDR24, WDR27, WDR44, WDR81, WDTC1, WFDC8, WIPF1, WNT3A, WNT6, WNT7B, WRAP73, WRN, WSCD1, WWOX, XCR1, XXYLT1, YDJC, YIPF1, ZBP1, ZBTB14, ZBTB46, ZBTB47, ZBTB48, ZBTB7C, ZC3H18, ZC3H3, ZC3H8, ZC3HAV1, ZDHHC11, ZFAND2A, ZFHX3, ZFP41, ZFR, ZFYVE1, ZFYVE26, ZFYVE28, ZGPAT, ZIC3, ZIM2, ZKSCAN1, ZMYM2, ZMYND12, ZNF232, ZNF236, ZNF26, ZNF286A, ZNF316, ZNF331, ZNF365, ZNF497, ZNF503, ZNF550, ZNF557, ZNF578, ZNF597, ZNF605, ZNF621, ZNF638, ZNF678, ZNF696, ZNF707, ZNF736, ZNF775, ZNF90, ZNRF4, ZSCAN20
Column: 13148_2019_657_MOESM1_ESM.xlsx-Closest-Annotated-Genes-Gene_ID
Caption: 2509 CpG sites were hypermethylated. Hypomethylated CpG sites were representative of 2063 (Additional file **1**)  Hypomethylated CpG sites were representative of 2063 genes. (XLSX 408 kb)

Genes (7): AKR1C3, CASR, GHRHR, MAMLD1, RETN, TF, TNF
Column: 13148_2019_Article_657.nxml--Gene_name
Caption: CGCs, and whether they are differentially expressed in women with PCOS using qPCR (Fig. **2**)  Correlation analysis of CpG methylation levels of selected genes with their transcript expression profilesᅟAKR1C3CASRGHRHRCpG-721RETNMAMLD1CpG-116CpG-113TNFTF

Paper: PMC6458760
